Paper: PMC9860080 (part 1 of 2)
Source: Rummagene, which extracts columns of genes from supplementary tables. Genes are given as human symbols even where the study used another organism, and not in the table's order.

Column: mmc2.xlsx-DEGs_up_in_TTNtv-SEPT11
Caption: proportion of differentially expressed genes (DEGs) exclusive to day-30 populations (Figures 2B and S2A; **Table S1**)  Table S1. List of DEGs across time series (days 30, 90, and 150) between WT and TTN tv/+ hiPSC-CMs
Genes (1459): AARS1, ABCB5, ABCC10, ACAN, ACKR3, ACLY, ACTA1, ACTA2, ACTB, ACTG1, ACTG2, ACTN1, ACTN4, ACVR1, ADA, ADAM12, ADAM15, ADAM19, ADAM33, ADAMTS1, ADAMTS10, ADAMTS12, ADAMTS15, ADAMTS16, ADAMTS2, ADAMTS5, ADAMTS7, ADAMTS8, ADAMTSL3, ADAMTSL4, ADCY3, ADCY6, ADCY7, ADGRA2, ADGRF4, ADGRG1, ADGRG6, ADGRV1, ADM, ADM2, AFAP1, AFAP1L2, AHNAK2, AKAP12, AKNA, AKR1A1, ALCAM, ALDH18A1, ALDH1A1, ALDH1L2, ALDH3A2, ALG3, AMDHD2, AMIGO2, AMOTL2, AMPD2, ANGPT1, ANGPT2, ANGPTL2, ANKRD18A, ANKRD52, ANKS1A, ANO1, ANO4, ANOS1, ANTXR1, ANXA1, ANXA2, ANXA8, ANXA8L1, AP1S1, AP1S3, AP5Z1, APBA2, APBB2, APC2, APLNR, APLP1, APOE, APOL6, APP, AQP10, AQP3, ARAF, ARAP3, ARFGAP1, ARHGDIA, ARHGDIB, ARHGEF1, ARHGEF17, ARHGEF18, ARHGEF25, ARHGEF26, ARHGEF28, ARHGEF40, ARID5A, ARID5B, ARL4C, ARMC9, ARPC1B, ARPC4, ARRB1, ARSI, ARSJ, ART4, ASIC4, ASPHD1, ASPNAT, ATCAY, ATF4, ATP10A, ATP10D, ATP11C, ATP13A2, ATP1B2, ATP1B4, ATP2B2, ATP6V1G2, ATP7B, ATP8B1, ATRNL1, AUTS2, B3GAT1, B3GLCT, B4GALNT4, B4GALT1, BAALC, BACH2, BASP1, BCAR1, BCAT1, BCL2A1, BCL2L1, BCL9L, BDKRB1, BDKRB2, BDNF, BEX1, BGN, BHLHE40, BHLHE41, BLOC1S3, BMP1, BMP10, BMP2, BMP4, BMP6, BNC1, BNC2, BOK, BRF2, BST1, BTG1, BTN3A3, C11orf24, C11orf87, C1QTNF3, C1QTNF5, C1QTNF6, C3, C3orf52, C3orf70, C3orf80, C5orf46, C8orf58, CABLES1, CACNA1B, CACNA1D, CACNB3, CACNG4, CACNG7, CAD, CADM3, CALB2, CALD1, CALHM5, CAMK2N1, CAP1, CAPN5, CAPN6, CARD10, CARD11, CARD6, CARS1, CASP2, CASP4, CASP8, CBLB, CCDC120, CCDC184, CCDC22, CCDC3, CCDC80, CCDC81, CCDC88C, CCL2, CCN1, CCN2, CCN4, CD14, CD200, CD248, CD276, CD63, CDC42EP1, CDC42EP2, CDCA7L, CDH1, CDH11, CDH24, CDH4, CDK2AP2, CDK4, CDKN2B, CDR2, CDR2L, CEACAM1, CEBPD, CELSR3, CEMIP, CEMIP2, CEND1, CENPF, CERCAM, CERKL, CES2, CFAP251, CFH, CFI, CHAC1, CHIC2, CHPF, CHPF2, CHRFAM7A, CHRNA3, CHST14, CHST2, CHST3, CHSY1, CILP, CILP2, CKAP4, CLIP2, CLIP3, CLMP, CLSTN2, CLTA, CMKLR1, CNN1, CNN2, CNN3, CNNM2, CNOT12, CNOT9, CNTFR, CNTNAP1, CNTNAP2, CNTNAP5, COL11A1, COL14A1, COL1A1, COL1A2, COL25A1, COL26A1, COL3A1, COL4A1, COL4A2, COL5A1, COL5A2, COL6A1, COL6A2, COL6A3, COL6A6, COL7A1, COL8A1, COL8A2, COLEC11, COLGALT1, COLGALT2, COLQ, COPG1, CORO1B, CORO1C, CORO2A, COTL1, CPA4, CPE, CPNE2, CPNE7, CPXM1, CPXM2, CPZ, CRACD, CRB2, CREB3L1, CREB3L2, CREB5, CRIM1, CRISPLD2, CSDC2, CSMD2, CSPG4, CSRNP1, CSRP2, CTSV, CTTN, CUL4B, CUL7, CYBA, CYBRD1, CYFIP1, CYGB, CYP1B1, CYP26B1, CYP2S1, CYP4X1, CYYR1, DAAM2, DAB2, DACT1, DACT2, DAP, DAPK3, DBN1, DCBLD1, DCHS1, DCLK2, DCN, DDAH1, DDAH2, DDR2, DENND2A, DERL3, DGKA, DGKK, DGKQ, DHRS9, DHX37, DIP2C, DKK1, DKK2, DLGAP4, DLGAP5, DLK1, DNAH11, DNAJB14, DOCK6, DOK1, DOK5, DPM2, DPP10, DPP4, DPPA4, DPYSL2, DRP2, DSC3, DSEL, DSG2, DTX4, DUSP1, DUSP4, DUSP7, DYRK2, DZIP1, ECE1, EDEM1, EDIL3, EDN1, EDN3, EEF1AKMT3, EEPD1, EFEMP1, EFNB1, EFNB2, EFS, EGFL7, EGFLAM, EGFR, EGR2, EHBP1L1, EHD2, EIF4A1, ELAPOR2, ELF4, ELFN2, ELK3, ELOVL1, ELOVL2, EMILIN1, EML3, EN1, ENAH, ENC1, ENDOD1, ENO1, EPAS1, EPB41L2, EPDR1, EPHA2, EPHB4, EPN2, EPPK1, EPS8, ERC2, ERG, ERRFI1, ESYT1, ETS1, ETS2, EVA1A, EVA1B, EXOG, EXT1, EXT2, EXTL1, EYA4, EZR, F2R, F2RL1, F2RL2, FABP5, FADD, FADS2, FAM107B, FAM114A1, FAM131B, FAM171A1, FAM171A2, FAM184A, FAM219A, FAM43A, FARP1, FAT1, FAT4, FBLN1, FBLN2, FBLN5, FBLN7, FBN1, FBXW8, FCHSD1, FGD5, FGF16, FGFBP3, FHL1, FHL3, FHOD1, FIBIN, FILIP1L, FJX1, FKBP10, FKBP14, FKBP7, FKRP, FLI1, FLNA, FLNB, FLRT2, FLT1, FMN2, FMNL3, FMOD, FN1, FNBP1L, FNDC1, FOS, FOSL2, FOXC1, FOXC2, FOXF1, FOXP2, FRAS1, FRMD4A, FRMD4B, FRMD6, FRMD8, FRMPD4, FSCN1, FSD1, FST, FSTL1, FSTL3, FTL, FXYD5, FZD2, FZD5, FZD7, FZD8, G6PD, GABRA1, GABRA2, GABRB2, GADD45B, GAL3ST4, GALNT2, GALNT6, GANAB, GAP43, GAS1, GATA4, GATM, GBP1, GBP2, GBP3, GDF15, GDF6, GDF7, GDI1, GDNF, GEM, GGCX, GLI2, GLI3, GLIPR1, GLIPR2, GLIS3, GLP2R, GMPPB, GNAI1, GNAZ, GNG2, GNL1, GOLGA3, GOPC, GPC2, GPC3, GPC6, GPKOW, GPR158, GPR173, GPR176, GPR20, GPRASP3, GPRC5A, GPRC5C, GRB10, GREM1, GRIA4, GRIN2A, GRIN2D, GSTP1, GYPC, H2AJ, H3-3B, HAPLN1, HAPLN3, HBEGF, HCN1, HDAC6, HDAC7, HDAC8, HEG1, HELZ2, HES1, HES4, HEXB, HEY1, HEYL, HHIP, HIC1, HIVEP3, HLA-E, HLX, HM13, HMCN2, HMGA2, HMGXB3, HOPX, HOXA1, HOXA2, HOXA3, HOXA4, HOXA5, HOXB8, HOXC4, HOXC6, HOXC8, HPCAL4, HPS4, HS3ST4, HS6ST1, HSD17B6, HSD3B2, HSPA1A, HSPA6, HTATIP2, HTR2B, HTR7, HTRA3, HUNK, HYOU1, IARS1, ICAM1, ID3, IER2, IER3, IER5L, IFFO1, IFFO2, IFI16, IFIT3, IFITM1, IFITM2, IFITM3, IFNLR1, IFRD1, IGF1, IGF2, IGFBP3, IGFBP6, IGFBP7, IGFBPL1, IGLON5, IGSF1, IGSF10, IGSF8, IGSF9, IL18R1, IL1R1, IL27RA, IL32, IL33, IL33R, IL34, IL6R, IL7R, INA, INF2, INHBA, INKA1, INPP5D, INSYN2A, INTS3, IQGAP1, IRX5, ISLR, ITGA1, ITGA11, ITGA2, ITGA3, ITGA4, ITGA5, ITGA8, ITGB3, ITGB5, ITGB8, ITIH3, ITIH5, ITM2C, ITPR2, ITPRID2, ITPRIP, JADE1, JAG1, JCAD, JDP2, JHY, JPH4, JUN, JUNB, KAZN, KCNA1, KCNA4, KCNA5, KCNC4, KCND2, KCNE1, KCNE4, KCNG1, KCNK3, KCNMA1, KCNMB4, KCNQ2, KCTD16, KCTD17, KDELR3, KHDRBS3, KIAA0930, KIAA1217, KIAA1549L, KIF14, KIF1A, KIF26B, KIF3B, KIF3C, KIF5A, KIF5C, KIRREL1, KITLG, KLF10, KLF6, KLHL29, KNOP1, KRT18, KRT8, KRT80, KRTCAP2, L1CAM, L3MBTL1, L3MBTL3, LAMA3, LAMB1, LAMC2, LAMC3, LAMP3, LASP1, LAYN, LDB2, LDLRAD3, LEFTY2, LEMD2, LGI1, LHFPL6, LIMA1, LIMD2, LIMK2, LIMS1, LINGO2, LIPA, LIPH, LMBR1L, LMCD1, LMF2, LOX, LOXL1, LOXL2, LOXL3, LPAR1, LRATD2, LRCH2, LRIG3, LRP1, LRRC17, LRRC3, LRRC32, LRRC4C, LRRC55, LRRC59, LRRC8A, LRRC8D, LRRN1, LRRN2, LRRN4, LSAMP, LTBP4, LTBR, LUM, LXN, LZTS1, MAB21L2, MAF, MAFF, MAGED4B, MAL2, MAML2, MAMLD1, MAN2A1, MAN2B2, MAP3K1, MAP3K12, MAP3K6, MAP3K7CL, MAPK11, MARCKSL1, MARVELD1, MBP, MCF2L2, MCHR1, MCM7, MDFI, ME3, MECOM, MEGF10, MEGF6, MEIS3, MELTF, MEX3B, MEX3D, MFAP5, MFGE8, MFSD2A, MGAT1, MGP, MICAL2, MICALL1, MICB, MINAR1, MKI67, MME, MMP1, MMP14, MMP16, MMP2, MMP24, MN1, MOCOS, MORF4L2, MPZL1, MRAP2, MRC2, MSC, MSN, MTCL1, MTCL2, MTHFD1L, MTHFD2, MUC19, MXRA5, MXRA8, MYBBP1A, MYC, MYCN, MYD88, MYDGF, MYH10, MYH11, MYH9, MYLK, MYO10, MYO1B, MYO9B, MYOZ3, MYRF, MZT2B, NAB1, NACAD, NALCN, NBL1, NCCRP1, NCLN, NCR3LG1, NDEL1, NDNF, NDP, NDRG1, NECAP2, NECTIN2, NEDD4L, NEDD9, NEFH, NEK2, NEK6, NELL1, NEO1, NFATC4, NFE2L3, NFKB2, NFKBIZ, NFYA, NGFR, NHERF1, NHERF2, NHS, NHSL1, NHSL3, NIBAN2, NICOL1, NIPAL4, NKAIN4, NKD2, NLGN2, NLRP1, NMB, NNAT, NNMT, NOL4L, NOL6, NOTCH1, NOTCH2, NOTCH3, NOVA2, NOX4, NPC1, NPPA, NPPB, NPR3, NPY, NR1H4, NR2F1, NRG1, NRK, NRXN1, NRXN3, NSG1, NT5E, NTF3, NTM, NTN1, NTNG1, NUAK1, NUAK2, NUDT18, NUMBL, NYNRIN, OAF, OGN, OLFM2, OLFML1, OLFML2B, OLFML3, OLR1, OR51E2, ORAI2, ORC6, OSBPL10, OSMR, OTOGL, P3H1, P3H3, P3H4, P4HA1, P4HA2, P4HA3, PABPC4, PACC1, PAMR1, PAPPA, PAPSS1, PAPSS2, PAQR4, PARP10, PARVA, PCDH1, PCDH10, PCDH11X, PCDH18, PCDH19, PCDH8, PCDHB15, PCDHB5, PCDHGA8, PCDHGB4, PCDHGC3, PCK2, PCOLCE, PCSK7, PDCD1LG2, PDE12, PDE5A, PDE7B, PDGFB, PDGFRA, PDGFRB, PDGFRL, PDIA5, PDLIM2, PDLIM3, PDLIM4, PDLIM7, PDRG1, PDZD4, PDZRN4, PEAR1, PELI2, PELO, PENK, PFKFB3, PHACTR3, PHF24, PHGDH, PHLDA1, PHLDA2, PHLDB2, PIANP, PID1, PIEZO1, PIEZO2, PITPNM1, PITX1, PITX2, PKHD1L1, PKNOX2, PLA2R1, PLAT, PLAUR, PLBD1, PLCB3, PLCG1, PLCL1, PLD2, PLEKHA6, PLEKHG3, PLEKHH2, PLEKHO2, PLK2, PLK3, PLOD1, PLPP4, PLPPR3, PLS3, PLTP, PLXDC1, PLXDC2, PLXNA2, PLXNA3, PLXNB1, PLXND1, PMEL, PMEPA1, PMM2, PNP, PNPO, PODXL2, POFUT1, POFUT2, POLR3D, POLR3E, POU2F2, PPFIBP2, PPP1R14A, PPP1R18, PPP1R9B, PPRC1, PRAG1, PRKCB, PRKCSH, PRKD2, PRKX, PRMT2IP, PROCR, PRR5L, PRRC1, PRRX1, PRSS12, PRSS23, PSAT1, PTBP1, PTCHD1, PTGER2, PTGER4, PTGIS, PTK7, PTPN13, PTPN14, PTPRB, PTPRE, PTPRF, PTPRT, PTPRU, PTPRZ1, PTX3, PVR, PXDC1, PXDN, PYCR1, QSOX1, RAB15, RAB31, RAB32, RAB33A, RAB3B, RAB3C, RAB43, RAB5C, RABEPK, RAC2, RAC3, RAI1, RAI14, RAMP2, RARA, RARG, RASA3, RASGRF2, RASSF1, RASSF2, RCC1, RCC2, REC8, RECK, RELB, RFLNA, RFLNB, RFTN1, RGS1, RGS10, RGS2, RGS4, RHBDF2, RHCG, RHOB, RHOBTB1, RHOC, RHOJ, RHOU, RIMS1, RIMS2, RIN1, RIN3, RIPK1, RNASE1, RNASE4, RND1, RND3, RNF121, RNF128, RNF41, ROR2, RPL17-C18orf32, RPL38, RPS2, RRBP1, RRP12, RTN4R, RUNX1, S100A10, S100A11, S1PR5, SALL3, SAMD14, SAMD5, SARM1, SASH1, SBNO2, SBSPON, SCARF2, SCG2, SCN2A, SCN5A, SCN7A, SDC2, SDC3, SEC13, SEC24D, SEC61A1, SEC61B, SEL1L3, SEMA3A, SEMA4C, SERINC2, SERP1, SERPINB2, SERPINB7, SERPINB9, SERPINE1, SERPINE2, SERPING1, SERPINH1, SERTAD4, SESN2, SEZ6L, SEZ6L2, SFRP1, SFRP4, SFXN3, SGK1, SH3BGRL3, SH3BP1, SH3BP5, SH3PXD2B, SH3RF1, SHANK2, SHC1, SHC3, SHD, SHISA3, SHISA5, SHMT2, SHROOM2, SHROOM3, SHROOM4, SIPA1, SIPA1L1, SIRT2, SKAP2, SLC16A14, SLC16A3, SLC1A3, SLC1A5, SLC22A17, SLC22A3, SLC24A1, SLC24A3, SLC2A1, SLC2A10, SLC2A6, SLC35A2, SLC35B2, SLC35C1, SLC35D1, SLC35F2, SLC35F6, SLC39A1, SLC3A2, SLC44A2, SLC45A3, SLC52A2, SLC61A1, SLC6A20, SLC6A4, SLC6A6, SLC7A11, SLC7A14, SLC7A4, SLC7A5, SLC7A7, SLC8A2, SLFN5, SLIT2, SLIT3, SLITRK1, SLITRK4, SLITRK5, SLN, SMAD6, SMAD7, SMARCD2, SMCO3, SMOC2, SMOX, SNAI2, SNTB1, SNX18, SNX33, SOCS3, SOD3, SORBS3, SORL1, SOX4, SOX9, SP100, SP140L, SPARC, SPATA13, SPDL1, SPECC1, SPINK5, SPINT2, SPOCD1, SPON2, SPP1, SPRY1, SPRY4, SPSB1, SPTBN2, SRC, SRGAP2B, SRPX2, SRRM4, SSC5D, SST, ST3GAL5, ST6GAL2, ST6GALNAC5, ST8SIA2, ST8SIA4, ST8SIA5, STAT4, STC2, STIM1, STIMATE, STK10, STK32B, STMN2, STMN3, STRN4, STT3A, STUM, STX3, STXBP5L, SUCNR1, SUFU, SULF1, SULF2, SUMF2, SUN2, SURF4, SURF6, SVEP1, SYDE1, SYNJ2, SYNPO, SYNPO2, SYNPO2L, SYT1, SYT11, SYT4, SYT9, SYVN1, TAC1, TAC3, TAFA5, TAGLN, TAGLN2, TAGLN3, TAP2, TBC1D10A, TBC1D16, TBC1D2, TBC1D2B, TBC1D9, TBL2, TBX18, TCEAL7, TCF21, TCF3, TCF7L1, TCIM, TCIRG1, TDO2, TEK, TENM1, TENM3, TFPI, TFPI2, TG, TGFB1, TGFB2, TGFBI, TGFBR1, TGIF1, THBD, THBS2, THBS3, THY1, TIMP1, TIMP2, TIPARP, TIPE3, TLCD3A, TLE1, TLE3, TLE4, TLL1, TLN1, TLNRD1, TM4SF1, TM9SF4, TMCC3, TMED3, TMED9, TMEM108, TMEM132A, TMEM132D, TMEM151A, TMEM184B, TMEM185A, TMEM200A, TMEM200B, TMEM214, TMEM255A, TMEM35B, TMEM43, TMEM63C, TMEM71, TMEM87B, TMOD2, TMOD3, TMSB10, TMSB15B, TMSB4X, TNC, TNFAIP3, TNFRSF10B, TNFRSF10D, TNFRSF12A, TNFRSF1A, TNFRSF21, TNFRSF9, TNNT1, TNS3, TNXB, TOP2A, TOR1B, TP53, TP53I11, TPGS2, TPM2, TPM3, TPM4, TPP1, TPST2, TPX2, TRAF4, TRAF5, TRAM2, TRANK1, TRAPPC5, TRH, TRHDE, TRIL, TRIM16, TRIM22, TRIM38, TRIM4, TRIM46, TRIM65, TRIP6, TRMT61A, TRPC4, TRPC5, TRPS1, TSHZ3, TSKU, TSPAN14, TSPAN4, TTYH1, TTYH3, TUBA1C, TUBB, TUBB2B, TUBB3, TUFT1, TXLNA, TXNDC5, TYRO3, TYRP1, UBB, UBTD1, UCHL1, UGCG, ULBP1, ULBP2, ULK4, UNC13A, UNC45A, UNC5B, UNC5C, UNC93B1, UPK1B, UST, UTP18, UTP20, VASH1, VASN, VAT1, VCAN, VGLL3, VIM, VKORC1, VOPP1, VWDE, WARS1, WBP1L, WDR45, WFDC1, WNK4, WNT2B, WNT4, XKR4, XPO6, XYLT1, YIF1A, YIPF2, ZCCHC18, ZFHX2, ZFHX3, ZFHX4, ZNF157, ZNF41, ZNF423, ZNF469, ZNF512, ZNF521, ZNF528, ZNF579, ZNF618, ZSWIM8, ZYX

Column: mmc2.xlsx-DEGs_down_in_TTNtv-LMOD3
Genes (1116): A2M, AASS, ABCA5, ABCC9, ABHD18, ABLIM3, ACAA2, ACACB, ACAD11, ACADL, ACADM, ACADSB, ACAT1, ACE2, ACSF2, ACSL1, ACSL3, ACTC1, ACTN2, ACTN3, ADAM22, ADAMTS14, ADAMTS19, ADAMTS3, ADAMTSL1, ADCY2, ADCY5, ADCY9, ADGRD1, ADGRG2, ADHFE1, ADI1, ADK, ADORA2B, ADRB2, ADSS1, AFF1, AGL, AGPS, AIG1, AK4, AKR1C1, ALAD, ALAS2, ALDH1L1, ALDH4A1, ALDH5A1, ALDH6A1, ALPK2, AMACR, AMER1, AMHR2, AMPH, AMY2B, ANK1, ANK2, ANK3, ANKRA2, ANKRD13A, ANKRD18B, ANKRD33B, ANO6, ANTXR2, AP1S2, APOBEC2, APOOL, ARAP2, ARG2, ARHGAP20, ARHGAP29, ARHGAP31, ARHGEF6, ARL8B, ARMC1, ARMCX3, ARMH3, ARRDC4, ART3, ARTN, ASB10, ASB11, ASB15, ASPH, ASTN1, ATAD2, ATG4A, ATOSA, ATP2A2, ATP2B4, ATP5F1A, ATP5PF, ATP8A2, ATPAF1, ATPSCKMT, ATXN1, AUH, B3GALT2, B3GNT7, BBS9, BCAP29, BCKDHB, BCO2, BDH1, BDH2, BEX2, BIK, BLTP1, BMI1, BMP5, BMP7, BNIP2, BNIP3, BPNT2, BRINP2, BRINP3, BRMS1L, BTBD1, BTG3, C11orf21, C14orf180, C1GALT1, C1QL1, C1QTNF1, C1orf105, C1orf115, C2orf69, C4A, C4B, C5orf24, C7, CA14, CA8, CAB39, CAB39L, CACNA1G, CACNA2D1, CACNB2, CACYBP, CALCOCO2, CAMK2A, CAP2, CAPN3, CAPRIN2, CAPZA2, CARD8, CASD1, CASP9, CASQ2, CAV3, CCDC9B, CCNG1, CD36, CDC14B, CDC42SE2, CDC73, CDH10, CDH20, CDIN1, CEBPZOS, CEP162, CEP83, CETN2, CFC1, CHCHD7, CHD5, CHML, CHMP4B, CHN1, CHRM2, CIBAR1, CIRBP, CISH, CKM, CKMT2, CLCN4, CLEC2D, CLIC4, CLIP4, CLOCK, CLU, CLVS2, CLYBL, CMBL, CMC1, CMYA5, CNKSR3, CNOT11, CNOT6L, CNTNAP3, COBLL1, COL11A2, COL19A1, COPS2, CORIN, CORO2B, COX11, COX6A2, COX6C, CPEB2, CPEB3, CPEB4, CPNE3, CPNE4, CPNE5, CPS1, CPT1B, CREBL2, CREM, CRLS1, CROT, CRYBG3, CRYZ, CSNK1A1, CSTF2, CTDSPL, CTNNA3, CTNNAL1, CTNNBIP1, CTXND1, CWF19L2, CX3CR1, CYB5R4, CYCS, CYFIP2, CYP1A1, DAB1, DAG1, DAPL1, DARS2, DCAF6, DCBLD2, DCPH1, DCUN1D1, DDB2, DDI2, DDX60L, DECR1, DEK, DENND1B, DENND5B, DES, DESI2, DGAT2, DGKB, DGKH, DHFR, DHTKD1, DIAPH2, DIPK1A, DIRAS1, DIRAS3, DIS3L, DLAT, DLC1, DNAJB4, DNAJB9, DNAJC6, DOCK3, DOK4, DOK6, DPY19L4, DPYSL5, DR1, DRC4, DRC8, DSTN, DTWD2, DYNLL2, DYNLT1, DYSF, DZIP3, ECHDC2, EDNRB, EEA1, EEF2K, EEIG2, EFHC2, EFNB3, EGF, EGLN1, EID1, EIF1, EIF1AX, EIF3J, EIF4B, EIF5A2, ELAVL2, ELP4, EMB, EMILIN2, EML1, EMP2, ENPEP, ENPP4, ENTREP1, EPB41L3, EPM2A, EPM2AIP1, EPS8L2, ERBB3, ERBB4, ESRRG, ETFDH, ETFRF1, ETNPPL, EXOC5, EXPH5, EYA1, F10, F3, FAABTP, FABP3, FAM120A, FAM13A, FAM13B, FAM13C, FAM153A, FAM161A, FAM162A, FAM20A, FAM222A, FAM241A, FAM3C, FAM47E-STBD1, FANCL, FAR1, FBH1, FBLIM1, FBXL17, FBXL3, FBXO22, FBXO40, FBXO9, FDX1, FECH, FEM1C, FGD4, FGF10, FGF13, FGF7, FGL2, FH, FHIP1A, FHL2, FIGN, FITM1, FKBP3, FKBP5, FNDC5, FPGT, FRMD5, FSD1L, FSD2, FTH1, FUNDC1, G3BP2, GAB1, GABRA4, GALNT1, GALNT16, GALNTL6, GAREM1, GAS2, GCNT2, GFM1, GGCT, GHITM, GJA3, GLCE, GLUD1, GM2A, GNA12, GNAO1, GNG10, GOLIM4, GPAT3, GPD1, GPD1L, GPR155, GPR180, GPR183, GPR37, GPR39, GPR63, GPRASP1, GPRASP2, GPRIN3, GRIA3, GSAP, GSN, GSTM2, GSTM3, GSTM4, GTF2I, GTF3C6, GUCY1A2, H2AC6, H2BC21, HACD1, HADH, HADHB, HCN4, HDHD2, HECW2, HERC3, HERC6, HEY2, HIBADH, HIGD1A, HINT3, HIPK3, HLF, HMGCLL1, HMGN3, HMGN5, HNRNPH2, HOMER2, HOXB2, HS3ST3A1, HS6ST3, HSD17B4, HSDL2, HSPA4L, HSPA9, HSPB2, HTATSF1, HYCC2, IAH1, ICA1, ID1, ID2, IDI1, IER3IP1, IFI35, IFIT1, IFT56, IFT74, IFT80, IFT88, IFTAP, IGBP1, IGSF9B, IKZF5, INAFM2, INTS6L, IRF6, ISOC1, ITGA10, ITGAV, ITLN1, ITM2A, ITM2B, ITPK1, JAK2, JAZF1, KAT2B, KBTBD8, KCNIP2, KCNIP4, KCNJ5, KCNN2, KCNQ3, KCNQ5, KCNS3, KCTD3, KCTD9, KIAA0319, KIAA1586, KIDINS220, KIF21A, KLF12, KLHDC2, KLHDC7A, KLHL13, KLHL23, KLHL28, KLHL3, KLHL31, KLHL38, KLHL40, KLHL41, KLHL7, KPNA1, KPNA3, KPNA4, KTN1, LACTB2, LAMA2, LAMA4, LAMB2, LAMTOR5, LAPTM4A, LARP7, LBH, LDAF1, LDB3, LDHA, LDHB, LDLRAD4, LGALS3, LGALS8, LGI4, LHFPL2, LIFR, LIN7A, LIN9, LIX1, LMO4, LMO7, LMOD2, LNPEP, LNPK, LNX2, LOXL4, LPCAT4, LPIN1, LPL, LRBA, LRIF1, LRRC10, LRRC39, LRRC49, LRRFIP1, LSMEM2, LTBP2, LUC7L2, LYRM7, LYSMD3, LZIC, MAGED2, MAOB, MAP3K5, MAP3K7, MAPK10, MAPK4, MAPKAPK3, MAPRE2, MAPRE3, MARCHF5, MARCHF7, MARK1, MAT1A, MAT2B, MB, MBNL1, MBOAT2, MCC, MCCC1, MCCC2, ME1, MEF2A, MEGF11, MEIS2, MET, MFSD11, MGAT4A, MGAT4C, MGLL, MICU2, MIMS2, MLF1, MMUT, MNAT1, MOB1A, MOB4, MOCS2, MOG, MOSPD1, MPP7, MRPL15, MRPS18C, MRPS9, MSI2, MSRA, MSS51, MT-ATP6, MT-ATP8, MT-CO1, MT-CO3, MT-CYB, MT-ND1, MT-ND2, MT-ND4, MT-ND4L, MT-ND5, MT-ND6, MTCH1, MTERF2, MTFR1L, MTPN, MTRES1, MTURN, MTUS1, MVK, MYADML2, MYH6, MYL2, MYL3, MYL7, MYLK3, MYO5C, MYOM1, MYOM2, MYOM3, MYPN, MYZAP, NAA30, NALF1, NAMPT, NAP1L2, NAPG, NARS2, NASP, NCKAP1, NCOA2, NDFIP1, NDFIP2, NDRG4, NDUFA5, NDUFB5, NEBL, NEK7, NEURL1B, NFATC2, NFE2L1, NFYB, NHLRC2, NHSL2, NIPAL2, NIPSNAP2, NIPSNAP3B, NKIRAS1, NKX3-1, NLGN1, NNT, NOAZFP, NPY5R, NR3C1, NRIP1, NRP1, NT5DC2, NTN4, NTPCR, NUCB2, NUDT12, NUDT19, NUDT21, NUDT4, NUDT6, NUFIP2, OLFML2A, OSBP2, OSBPL3, OSTF1, OTUD1, OXCT1, OXR1, P2RY1, P2RY14, P4HTM, PABIR2, PABPC5, PACSIN3, PAFAH1B1, PAG1, PAIP2B, PALD1, PAM, PAQR3, PAQR5, PAQR9, PARM1, PARP1, PARVB, PBX1, PCARE, PCDHAC1, PCDHAC2, PCGF5, PCGF6, PCMTD1, PCNP, PCYOX1, PCYT1A, PCYT1B, PDE11A, PDE1A, PDE1C, PDE4D, PDE4DIP, PDE6D, PDE8B, PDGFD, PDHA1, PDHX, PDK1, PDK3, PDSS2, PDYN, PDZD2, PEG10, PERP, PFKP, PGAM2, PGGT1B, PGM1, PGM5, PGR, PGRMC2, PHACTR1, PHACTR2, PHF10, PHIP, PHKA2, PHKB, PHYH, PHYHIPL, PIGN, PIK3C2B, PIK3CA, PITPNB, PJA2, PKIA, PKN2, PLAAT3, PLCD4, PLCXD3, PLD1, PLEKHA3, PLEKHA4, PLEKHG1, PLIN4, PLN, PLPBP, PLPP7, PLXNA4, PM20D2, PMP22, PMPCB, PNCK, PNPLA8, POLI, POLR3GL, POPDC1, PPA2, PPARD, PPFIA2, PPFIA4, PPIC, PPM1B, PPM1K, PPM1L, PPP1CB, PPP1CC, PPP1R13B, PPP1R1A, PPP1R1C, PPP1R2, PPP1R3A, PPP1R3C, PPP1R9A, PPP2R3A, PPP2R5A, PPP2R5C, PPP4R2, PPTC7, PRDM16, PRDX3, PREX2, PRIMA1, PRKACA, PRKAG2, PRKAR1A, PRKAR2B, PRKCH, PROS1, PROX1, PRRG1, PRRT4, PRSS35, PRSS50, PSMB9, PTCHD4, PTDSS1, PTGER3, PTGES3, PTGFRN, PTGR2, PTGR3, PTPN3, PTPRK, PUDP, PURA, PXMP4, PYGM, QKI, RAB14, RAB18, RAB27A, RAB2A, RAB3IP, RAB4A, RAB6A, RABGAP1L, RADIL, RADX, RALGPS2, RALYL, RAPGEF4, RASD2, RASGRP3, RASSF3, RASSF8, RASSF9, RB1, RBBP8, RBM24, RBM7, RBMX2, RBP7, RBX1, RCAN2, RCBTB1, RCHY1, RCSD1, RDX, REEP3, REEP5, REXO2, RFK, RGN, RIDA, RILPL1, RIMOC1, RIOK3, RIPPLY2, RMDN1, RMDN2, RMI2, RNF11, RNF144B, RNF217, RNF43, RNPC3, ROPN1B, RRAD, RRAS2, RTL8B, RTN2, RTN4RL1, RUNX2, RWDD4, RYR2, S100A4, S100A6, SAMD11, SAMHD1, SAR1A, SAT1, SAV1, SCAI, SCAMP1, SCD5, SCN3A, SCN4B, SCOC, SDCBP, SEC14L5, SEC23A, SELENBP1, SELENOP, SEMA3G, SEMA6A, SEMA6D, SEPTIN7, SERBP1, SERPINI1, SESN1, SFRP2, SGCA, SGCB, SGCE, SGMS1, SGPP2, SH3BGR, SH3BGRL, SH3BGRL2, SH3D19, SH3KBP1, SH3RF2, SHOC2, SIRPA, SIRT5, SIX1, SIX4, SKA2, SLC14A1, SLC15A2, SLC16A1, SLC16A7, SLC1A2, SLC1A4, SLC25A21, SLC25A30, SLC25A36, SLC25A37, SLC25A46, SLC27A6, SLC2A12, SLC30A1, SLC30A3, SLC30A5, SLC35F5, SLC39A8, SLC41A1, SLC44A1, SLC4A4, SLC5A1, SLC8A1, SMAD5, SMAD9, SMIM19, SMTN, SMYD1, SNAP91, SNCA, SNX22, SNX3, SNX4, SNX6, SNX7, SOBP, SOCS6, SOD2, SORBS1, SORCS1, SOWAHC, SPAG16, SPATA7, SPHKAP, SPOCK1, SPOCK2, SPOCK3, SRL, SRP14, SRP9, SRSF1, SSR3, SSX2IP, STARD4, STC1, STEAP2, STEAP3, STK17A, STK33, STMP1, STRIP2, STX7, STYX, SUCLG2, SUGCT, SUSD2, SUSD5, SUZ12, SV2B, SYNE2, SYNJ2BP, SYNM, SYPL1, SYPL2, SYT13, SYTL3, TAF9B, TAFA2, TATDN3, TBC1D1, TBC1D8, TBL1XR1, TBX2, TCEA3, TCEAL1, TCP11L2, TDP2, TDRD3, TEAD1, TECRL, TENT4B, TENT5C, TESC, TFDP2, TFRC, TGFBR3, TGM2, THAP5, THSD4, THSD7A, TIMM9, TIMP3, TINCR, TJP2, TLCD4, TMEM106B, TMEM121B, TMEM123, TMEM127, TMEM150C, TMEM163, TMEM167B, TMEM170B, TMEM176A, TMEM176B, TMEM182, TMEM245, TMEM263, TMEM41B, TMEM47, TMEM64, TMEM65, TMLHE, TMOD1, TMTC1, TNFAIP8, TNFRSF19, TNIP2, TNMD, TNNI1, TRDN, TRIAP1, TRIM2, TRIM33, TRIM55, TRIM63, TRMT1L, TSLIG3A, TSPAN32, TSPAN5, TSPAN7, TSPAN9, TSTD1, TTC33, TTC39A, TUB, TUSC3, TXNIP, UACA, UBE2A, UBE2B, UBE2D1, UBE2E1, UBE2E2, UBE2G1, UBE2Q2, UBE2V1, UBE2W, UBL3, UBR1, UBR3, UBR7, UBXN2A, UNCX, UNG, USH1C, USP13, USP46, VAMP4, VCAM1, VDAC3, VEGFA, VEGFC, VIPR2, VPS36, VWA5A, VWA8, VWC2, WASHC4, WDR31, WSCD1, WSCD2, WWP1, WWTR1, XIAP, XIRP1, XIRP2, XK, XPNPEP3, XPO4, YAF2, YIPF4, YPEL2, YTHDF3, YY1, ZBED5, ZDHHC2, ZFP3, ZFP36L1, ZFP90, ZFR, ZMAT3, ZNF132, ZNF148, ZNF280D, ZNF33B, ZNF385B, ZNF436, ZNF441, ZNF664, ZNF667, ZNF75D, ZNF780A, ZNF780B, ZNF844, ZNG1B, ZNRF2, ZRANB2, ZXDB, ZYG11B
